Paper: PMC4302521
Source: Rummagene, which extracts columns of genes from supplementary tables. Genes are given as human symbols even where the study used another organism, and not in the table's order.

Column: 13041_2014_91_MOESM7_ESM.xlsx-Oligodendrocytes_DEG-Full_list_of_differentially_expressed_genes_between_the_oligodendrocyte_cell_controls_and_the_oligodendrocyte_cells_that_underwent_RNAi
Genes (114): TNNC2 MARCHF5 HSPA1B RAB5C CBLB PIK3R3 KCNMB4 RNF122 TIMP2 NEDD9 ADAM9 SRC HLX LMO2 AP2B1 PLK2 NCEH1 MYOZ1 KLHL30 HSPA1A MAP3K7CL DCLK1 PRKG1 SNAI2 VDAC1 OLFML2B C11orf96 S100A4 LITAF WNT11 PKDCC IL7R IDH2 LIMA1 ANXA1 IRAG1 NPNT TMEM170B SAA1 GLCCI1 FIBIN SDC4 SOX4 TNFRSF21 TPM1 TP53INP1 ADGRG6 CAVIN1 LSM14B FZD7 PRTG NEURL1B LRRC17 ADCY1 CXCL5 SHISAL1 APLN PITX3 WIPF3 VGLL3 ITGA6 ELOVL1 DDIT4 PNRC1 ITGA11 FILIP1L PAPPA MZT1 SAR1B ABCG2 OLFML2A ASB5 PDZD4 SYNPO2L TRAM2 ESM1 YPEL2 MAMDC2 TRIM63 NT5E HEY2 TMEM119 MXD4 EGR1 MYL1 NR4A1 IGFBP5 GNAI1 SEMA3C COL3A1 TXLNB CD36 RBM24 SF3B6 EMP1 ARID5B MSTN KNL1 MAF HES1 TNNT2 CDK5R1 P3H2 UTS2R IRF2BP2 TCAF1 LRP11 ADAM19 KLHL41 HDAC5 HDAC9 CAV1 AXL CCND1

Column: 13041_2014_91_MOESM8_ESM.xlsx-Neurons_DEG-Full_list_of_differentially_expressed_genes_between_the_neuronal_cell_controls_and_the_neuronal_cells_that_underwent_RNAi
Genes (44): ADAM19 SGK1 MMP11 TP53INP1 MFAP3L CASP3 IL12RB2 ZNF837 BMF TRIL KIF5C JAG1 ADAM12 PCSK1N CCN2 GREM2 HBEGF IGFBP5 ATCAY ARSJ CDKN1A CPA4 MGAT1 FST PDCD4 ITGA11 NTNG2 THBS1 ALK ACTR10 CD24 SERPINF1 CCDC85B DIO2 AXL SOX4 ANXA1 MAF ERO1A IGLON5 COX5B TPRG1L KLHL24 SOX2

Column: 13041_2014_91_MOESM8_ESM.xlsx-Neurons_DEI-Full_list_of_differentially_expressed_isoforms_between_the_neuronal_cell_controls_and_the_neuronal_cells_that_underwent_RNAi
Genes (135): MADD PPM1L PLCB3 L3MBTL3 ATXN7 MEPCE AKT2 RBM20 UPF3B FHIP2B SYTL5 CACNG8 EFCAB14 EFR3B MAN1B1 ZNF783 CAMK2D VWA8 DDX60L ZIM2 SDC4 TTLL7 COX5B SUGCT MMP15 CHPF KCNK6 ATCAY PPL ANKRD9 ARNT NRSN2 ADAM19 FKBP2 ATP2A2 MTHFD1L PCTP UBQLN4 ASAP3 LTV1 KEAP1 PAPSS2 MFGE8 SLC22A17 SMYD3 SOX4 CDC14A LTBP2 MGA UGCG CLK2 EMC10 CLVS2 LTK PRKX TOE1 TMEM198 MAF CACNB3 TMEM67 CPA4 MXI1 STK33 ALDH6A1 HMGA2 YTHDC2 COL13A1 DAB2IP PRDM11 GALNT13 CCN2 PDZD4 TRIL NECAB2 ITPR1 SLC67A2 B4GALNT4 NCOR2 LARP4B XRCC4 TMC4 PLEKHB2 MAPK11 SPRED3 ZC3H13 BID WIPF3 SHC2 CDKN1A ANXA1 HAPSTR1 AXL CYB5R4 SOX2 MAP1LC3A ADARB1 SERPINF1 HECTD1 ITM2C SGK1 ATP13A2 SHLD2 CNOT12 ZDHHC3 HRH1 GFM1 ERLIN1 ATP7B STK32C CFLAR PALM MAST3 KAZALD1 LARP6 SLC25A25 GDF15 ZNF419 THBS1 HBEGF CHST3 MED24 PCSK1N NEURL1B KLHL22 RUNX1T1 MARCKSL1 STK17B IGLON5 KDM1B FCHO2 NSF LRP6 TPRG1L SLC7A1 GREM2
